Paper: PMC13702880
Source: Rummagene, which extracts columns of genes from supplementary tables. Genes are given as human symbols even where the study used another organism, and not in the table's order.

Column: v1.xml-Table_2-Biomarker; v1.xml-Table_3-Biomarker
Genes (8): BDNF, CCL2, CXCL13, IL13, IL4, NGF, SNAP25, TREM2
